Paper: PMC3851566
Source: Rummagene, which extracts columns of genes from supplementary tables. Genes are given as human symbols even where the study used another organism, and not in the table's order.

Column: 2162-3619-2-26-S2.xls-Sheet1-Unnamed_1
Caption: our dataset, ABC transporter genes tended to be expressed at varying levels for these 6**2**  Additional file 2Differential expression analysis summary for all ABC transporter family genes present in dataset NCBI GEO GSE10327, by molecular subtype. Statistical significance data matrix for all subtype comparisons with all represented ABC gene family members (in 62 medulloblastoma cases), by GEO2R analysis. Relationships with p-values < 0.001 are highlighted  Click here for file
Genes (40): ABCB8, ABCD1, ABCA6, ABCA3, ABCC11, ABCA12, ABCB4, ABCD3, ABCC12, ABCA2, ABCA7, ABCC5, ABCD2, ABCB1, ABCB6, ABCB5, ABCA9, ABCC8, ABCA13, ABCC6, ABCC9, ABCF2, ABCG4, ABCC2, ABCA5, ABCC3, ABCG2, ABCB7, ABCB9, ABCA8, ABCC10, ABCD4, ABCF3, ABCF1, ABCA1, ABCE1, ABCC1, ABCA4, ABCB10, ABCB11
